Paper: PMC12498159
Source: Rummagene, which extracts columns of genes from supplementary tables. Genes are given as human symbols even where the study used another organism, and not in the table's order.

Column: fmicb-16-1558809.nxml-Table_2-Unnamed_0
Genes (6): NR3C1 CRHR1 AVP CRH CRHR2 FKBP5
